Paper: PMC10042887
Gene lists read by software from the paper's tables and supplementary files (Rummagene). Names were converted to human gene symbols, whatever the organism studied; row order is not kept.

Column: 41419_2023_5742_MOESM4_ESM.xlsx-Table_S4-Table_S4_Overlap_genes_of_HOXB3_vs_HOXB3-_and_APC-KO_vs_APC-intact
Caption: gene-set containing 56 genes were obtained from the overlap of the two datasets (Table **S4**)  Table S4
Genes (336): ABCA1, ABCA12, ABCG1, ACMSD, ACSL6, ADAMTS17, ADAMTS7, ADAMTSL2, ADGRA1, ADH4, ADORA1, AKAP19, AKNAD1, AKR1C2, ALPL, ANKRD33B, ANOS1, ANPEP, APBB1IP, APCDD1, APOB, APOBEC3H, ASPG, ATOH8, AXIN2, B3GAT1, BAMBI, BEX4, C17orf78, C8A, CA6, CACNA1C, CACNA1E, CACNG4, CALML3, CASP5, CCDC188, CCDC3, CCDC33, CCDC60, CCR1, CCR3, CD200, CD5, CD7, CDC20B, CDH11, CDH7, CEACAM1, CEACAM20, CEACAM5, CEACAM7, CEACAM8, CELF2, CELF4, CES1, CFI, CHI3L1, CHP2, CKMT2, CLIC3, CLSTN2, CMKLR1, CNN1, COL23A1, COL5A3, COL9A3, COLGALT2, COMP, CPLX2, CPZ, CRYAB, CRYBB1, CSDC2, CSF2RB, CSMD3, CST1, CST7, CTLA4, CXCL14, CXCR2, CYP4F8, CYP4X1, DACT1, DBH, DCT, DKK4, DLX3, DLX4, DOC2B, DOCK8, DPEP1, DPYSL4, DRD5, DSC1, DUOX2, DUOXA2, ECEL1, EML1, ENPP3, EPHB1, EVC, FABP2, FABP6, FADS6, FAM110B, FASLG, FBLN2, FGF20, FGF3, FGF4, FGL2, FGR, FLG, FLI1, FMNL3, FOXL2NB, FOXN1, FRMD3, FXYD6-FXYD2, G6PC1, GABRA3, GAL3ST2, GALNT14, GAST, GATA2, GDNF, GJD3, GLP1R, GPA33, GPR15LG, GPR78, GPR83, GPX3, GRAP, GREM1, GRHL3, GRIP2, HEPHL1, HES5, HLA-DOA, HLA-DPA1, HOPX, HOXB1, HOXB2, HOXB3, HOXB4, HOXB5, HOXB6, HOXB9, HPN, HS3ST3A1, HUNK, ID1, ID3, ID4, IGF2, IGFBP5, IGFL2, IL10, IL34, KCNJ12, KCNJ5, KCNK3, KCNN3, KIT, KRT31, KRT5, KRT6A, KRT74, L1TD1, LAMA1, LAMP5, LAYN, LCN15, LCP1, LGR6, LHFPL6, LIFR, LINGO1, LIX1, LPO, LRRC32, LY6G6D, MAFB, MALRD1, MEDAG, MEP1B, MME, MMP10, MMP12, MMP2, MRAS, MTSS1, MTUS2, MUC16, MUC6, MUC7, MXRA5, MYBPH, MYCN, NANOG, NCAM1, NCCRP1, NELL1, NELL2, NEU4, NFE2, NKD1, NODAL, NOG, NOS2, NOTUM, NOX1, NPPC, NPSR1, NPY4R, NRCAM, NRXN3, NTNG2, NUPR2, NXPH3, ODAM, OLFM2, OPRL1, OR7D2, OTOG, OTOP3, P2RY4, PARVG, PCDH19, PCDHB14, PCYT1B, PDCD1, PDE4B, PGC, PHGR1, PHOSPHO1, PHYHIPL, PKP1, PLA2G2A, PLEKHG4B, PLPP4, PLXDC2, PLXNA4, PLXND1, PPP1R16B, PPP1R3C, PPP2R2B, PPP2R2C, PRMT8, PRODH, PRR9, PRSS35, PSCA, PTCHD1, PTGDS, PTPN20, PTPRO, PTPRS, PXDN, RAI2, RASL10B, REN, RFTN1, RGS9BP, RNF152, SAMD11, SBSPON, SCN1B, SEMA3F, SEMA5A, SEMA6B, SERPINE3, SFRP5, SH3RF3, SHISAL1, SIGLEC6, SIRPA, SIT1, SKAP1, SLC11A2, SLC14A1, SLC18A2, SLC1A7, SLC22A11, SLC22A17, SLC30A2, SLC6A2, SLCO2A1, SLIT3, SMAD9, SMOC2, SMPX, SNAP91, SPAAR, SPMIP5, SPMIP8, STAC2, STRA6, STUM, SULT1B1, SULT4A1, SV2C, SYT14, SYT15, SYT7, TBC1D3E, TG, TGM3, TGM5, TIMP3, TM4SF20, TMEM200C, TMPRSS6, TNS1, TRPM3, TRPM6, TSPAN11, TSPEAR, UGT2B11, USP51, VAT1L, VCAN, VENTX, VSIG1, VTN, VWA5B2, WIF1, WNT11, WNT6, XG, ZAP70, ZNF114, ZNF704, ZNF736

Column: 41419_2023_5742_MOESM4_ESM.xlsx-Table_S4-Unnamed_3; 41419_2023_5742_MOESM3_ESM.xlsx-Table_S3-Table_S3_Differently_expressed_genes_in_HOXB3_vs_HOXB3-_aPCA
Caption: gene-set containing 56 genes were obtained from the overlap of the two datasets (Table **S4**)  Table S4
Genes (421): A1BG, ABCC3, ABO, ACP7, ACSF2, ADAD2, ADGRD2, ADGRG5, ADGRG6, ADRA2C, AGBL2, AGER, AIFM3, AJUBA, ALDH1L1, ALDH3A1, ALS2CL, AMY2B, ANO9, ANXA8, ANXA8L1, APOBEC3C, APOBEC3D, APOBEC3F, APOBEC3G, ARHGAP22, ARK2C, ASCL2, ASCL3, ATAD3C, ATP6V0A4, ATP6V0D2, ATP6V1B1, ATP6V1C2, ATP6V1G3, B3GNT8, BATF, BCL11A, BDNF, BMP7, BNC1, BNIPL, C12orf56, C16orf89, C19orf33, CA14, CALCA, CALML3, CAPG, CAPN12, CAPNS2, CARTPT, CCDC60, CCK, CCN6, CCNI2, CCNJL, CCR1, CCR3, CD164L2, CD177, CD207, CDCA3, CDH22, CDHR1, CDX2, CEACAM1, CEL, CERS3, CES4A, CFAP144, CFB, CFC1B, CFTR, CGB7, CHGA, CHP2, CHST2, CIMAP1B, CLCA2, CLCA4, CLCNKB, CLDN1, CLEC4F, CLIC3, CLMB, CLXN, CNFN, CNTNAP3, COL17A1, COL22A1, COL23A1, COL27A1, COL7A1, COX6B2, CP, CPA6, CPAMD8, CPLX3, CPNE6, CRIP3, CRYBG2, CSAG3, CST4, CSTA, CXCL1, CXCL14, CXCL2, CXCL3, CXCL6, CXCR2, CYP24A1, CYP2S1, CYP2W1, CYP3A5, CYP3A7, CYP4B1, CYP4F12, CYP4Z1, DACT2, DEFB1, DKK1, DLEC1, DLK2, DMBT1, DMKN, DNAH11, DNAJB13, DRC11, DSC3, DSG3, DUOX1, DUOX2, DUOXA1, DUOXA2, DUSP15, EDAR, ENHO, EPHX3, ERN2, ETV7, FAM153A, FAM167A, FAT2, FBN3, FER1L5, FGF20, FGF3, FGF4, FLRT3, FOLR1, FOXA3, FOXE1, FOXI1, FOXQ1, FUT2, FUT6, GABRE, GABRP, GABRQ, GALNT5, GALNT9, GATA3, GDNF, GDPD3, GGT6, GIPR, GJB3, GJB4, GJB5, GNB3, GPR15LG, GPR87, GPRC6A, GPX2, GSDMD, GSTP1, HAP1, HCAR2, HCAR3, HES5, HOXD10, HOXD11, HPDL, HR, HS3ST6, HSD17B13, HSD17B2, HTR3C, ID1, IFNE, IL10, IL34, INAVA, INKA1, INSRR, ISM2, ITGB4, ITGB6, ITPRIPL1, JAKMIP1, KCNH3, KCNJ1, KCNJ15, KCNN4, KCNS1, KIAA1210, KLC3, KLK1, KLK10, KLK5, KLKB1, KLRC1, KRT13, KRT14, KRT17, KRT19, KRT23, KRT7, L3MBTL4, LAMB3, LCN15, LCNL1, LGALS7, LIME1, LIX1, LPA, LRRC24, LTF, LURAP1, LY6D, LY6G6D, LY6H, LYLDT1, MAB21L4, MACC1, MAPK15, MAT1A, MMP10, MMP12, MMP2, MROH7, MSLN, MSMB, MST1R, MUC1, MUC12, MUC15, MUC16, MUC20, MUC4, MUC5B, MYCN, MYEOV, NCAM1, NCCRP1, NEFH, NELL1, NELL2, NEU4, NINL, NKX2-8, NLRP9, NPFF, NPY4R, NRCAM, NRXN3, NTF4, NTN4, NXPE4, NXPH3, NYNRIN, OLFM4, OR7A5, OR7C1, OXER1, PADI3, PAK5, PALM3, PBX4, PCDH8, PCP4L1, PGCKA1, PGGHG, PHYHIP, PIGR, PIK3C2G, PIP5KL1, PLA2G2F, PLA2G3, PLA2G4D, PLAC8, PLCH2, PLLP, PON3, POU5F1, PRODH, PROM1, PRSS16, PRSS50, PSAT1, PSG4, PYCARD, QRFPR, RAPGEFL1, RASSF10, RHBDL2, RHBDL3, RIN1, RNASE7, RNF39, ROBO3, ROR2, RPE65, RTP4, RUFY4, S100A14, S100A2, S1PR5, SACK1A, SACK1B, SALL3, SCG2, SCGB1A1, SCGB2A1, SCGB3A1, SCNN1A, SCNN1B, SCNN1G, SDC1, SEMA3F, SEMA5A, SEMA6B, SERPINB11, SERPINB13, SERPINB3, SERPINB5, SERPINF2, SFN, SLC14A1, SLC16A5, SLC1A6, SLC22A3, SLC2A5, SLC2A9, SLC34A2, SLC38A11, SLC4A11, SLC4A9, SLC52A1, SLC6A16, SLC8A2, SLITRK2, SNAP91, SOX2, SOX9, SP8, SPATA18, SPINK5, SPMIP5, SPTSSB, SSTR5, ST6GALNAC2, STAC2, SV2C, SVOPL, SYT14, SYT15, SYT7, TEKT2, TF, TFCP2L1, TG, TGM5, TMEM139, TMPRSS11D, TMPRSS3, TMPRSS4, TMPRSS6, TNFRSF25, TNS4, TP53AIP1, TP63, TP73, TPRG1, TREH, TRIM17, TRIM29, TRIM31, TRO, TRPM5, UCN2, UCN3, UGT1A6, UPK1A, UPK3B, UPK3BL1, USH1G, VGLL1, VSIG2, VSNL1, VTCN1, WDR49, WDR72, WDR86, WFDC2, WIF1, WNT11, WNT3A, WNT6, WNT7A, XAF1, ZFP57, ZFR2, ZNF296, ZNF488, ZNF662, ZNF683, ZNF711, ZNF750, ZSCAN4

Column: 41419_2023_5742_MOESM4_ESM.xlsx-Table_S4-Unnamed_6
Caption: gene-set containing 56 genes were obtained from the overlap of the two datasets (Table **S4**)  Table S4
Genes (56): CALML3, CCDC60, CCR1, CCR3, CEACAM1, CHP2, CLIC3, COL23A1, CXCL14, CXCR2, DUOX2, DUOXA2, FGF20, FGF3, FGF4, GDNF, GPR15LG, HES5, ID1, IL10, IL34, LCN15, LIX1, LY6G6D, MMP10, MMP12, MMP2, MUC16, MYCN, NCAM1, NCCRP1, NELL1, NELL2, NEU4, NPY4R, NRCAM, NRXN3, NXPH3, PRODH, SEMA3F, SEMA5A, SEMA6B, SLC14A1, SNAP91, SPMIP5, STAC2, SV2C, SYT14, SYT15, SYT7, TG, TGM5, TMPRSS6, WIF1, WNT11, WNT6

Column: 41419_2023_5742_MOESM3_ESM.xlsx-Table_S3-Unnamed_4
Caption: were up-regulated, and 36 genes were down-regulated in HOXB3 + tumors (Fig. 3A, Table **S3**)  Table S3
Genes (34): ADAMTS4, ARHGAP36, BICD1, BMPER, CA2, CCL18, DLX2, DOK5, E2F8, ELAVL2, ENPEP, EPCIP, FABP5, FNDC1, GADL1, GDF1, GHRHR, IL6, KALRN, LGI1, MADCAM1, MS4A8, NOL4, OTX1, PNMA2, PPP1R1C, PTHLH, PTPRT, RELN, STC1, TMEM132D, TSPAN19, UNC5A, VSTM2A
